Source: Rummagene, which extracts columns of genes from supplementary tables. Genes are given as human symbols even where the study used another organism, and not in the table's order.

Genes (7): KLF9, SLC16A2, SP1, RCAN2, OPRM1, THRB, BRCA1
Column: bpae051.nxml-Table_3-Source

Paper: PMC11319657
